Paper: PMC11681874
Gene lists read by software from the paper's tables and supplementary files (Rummagene). Names were converted to human gene symbols, whatever the organism studied; row order is not kept.

Column: main.nxml-Table_1-Transcription_factor; mmc2.xlsx-Sheet1-Unnamed_1
Genes (9): CNOT3, CREB1, E2F1, EGR4, MECP2, NFE2L1, TEAD2, TFAP2A, YY1
